Gene lists read by software from the paper's tables and supplementary files (Rummagene). Names were converted to human gene symbols, whatever the organism studied; row order is not kept.

Genes (197): A2M ADAMTSL4 AEBP1 AGRN AGT AMBP ANGPTL4 ANGPTL6 ANXA1 ANXA11 ANXA2 ANXA3 ANXA4 ANXA5 ANXA6 ANXA7 ASPN BGN C1QA C1QB C1QC C1QTNF7 COL10A1 COL12A1 COL13A1 COL14A1 COL15A1 COL16A1 COL17A1 COL18A1 COL19A1 COL1A1 COL1A2 COL21A1 COL22A1 COL24A1 COL27A1 COL28A1 COL3A1 COL4A1 COL4A2 COL4A4 COL4A6 COL5A1 COL5A2 COL6A1 COL6A2 COL6A3 COL6A6 COL7A1 COL8A1 COL8A2 COL9A2 COL9A3 CSTB CTSB CTSD CTSG CTSL CTSS CTSZ CXCL12 DCN DPT ECM1 EFEMP1 EFEMP2 EGFL7 EGLN1 ELANE ELN EMILIN1 EMILIN2 F10 F12 F13A1 F2 FBLN1 FBLN2 FBLN5 FBN1 FGA FGB FGG FGL1 FGL2 FN1 GDF10 HCFC1 HMCN1 HPX HRG HRNR HSPG2 HTRA1 IGFALS IGFBP2 IGFBP7 INHBC INHBE ITIH1 ITIH2 ITIH3 ITIH4 KNG1 LAMA1 LAMA2 LAMA4 LAMA5 LAMB1 LAMB2 LAMB3 LAMC1 LAMC2 LGALS1 LGALS4 LGALS7 LGALS8 LGALS9C LMAN1 LMAN1L LOX LOXL1 LTBP1 LTBP2 LTBP3 LTBP4 LUM MATN2 MFAP2 MFAP4 MFGE8 MGP MMP23B MMP28 MMP9 MMRN1 MMRN2 MUC16 MXRA5 NID1 NPNT OGN P4HA1 PLG PLOD1 PLOD3 PLXNB2 POSTN PRELP PRG4 PRSS1 PXDN REG3A S100A11 S100A6 S100A8 S100A9 S100P SEMA3B SERPINA1 SERPINA3 SERPINA4 SERPINA5 SERPINB5 SERPINC1 SERPIND1 SERPINE2 SERPINF1 SERPINF2 SERPING1 SERPINH1 SFTPA1 SFTPD SLPI SPON1 SPON2 SRPX SRPX2 TGFB1 TGFBI TGM2 THBS1 THBS2 THSD4 TIMP1 TIMP3 TINAGL1 TNC TNFSF13 TNXB TSKU VCAN VTN VWA1 VWA5A VWF
Column: can-22-1532_table_s1_suppst1.xlsx-B_Matrisome_-TNBC-Unnamed_3; can-22-1532_table_s1_suppst1.xlsx-B_Matrisome_-TNBC-Unnamed_32
Caption: Supplementary Table S1  Click here for additional data file

Genes (2152): A1BG A1CF A2M AAAS AAK1 AARS1 AARS2 ABAT ABCB7 ABCD3 ABCE1 ABCF1 ABCF2 ABCF3 ABHD10 ABHD11 ABHD14B ABHD16A ABR ACAA1 ACAA2 ACACA ACAD9 ACADM ACADS ACADSB ACADVL ACAP2 ACAT1 ACBD3 ACIN1 ACLY ACO1 ACO2 ACOT1 ACOT13 ACOT7 ACOT8 ACOT9 ACOX1 ACOX2 ACP1 ACSF2 ACSF3 ACSL3 ACSL5 ACSM2A ACSS1 ACSS2 ACTB ACTN1 ACTR1A ACTR2 ACTR3 ADAMTSL4 ADAR ADD1 ADD3 ADH4 ADH5 ADSS2 AEBP1 AFDN AFG3L2 AGAP3 AGFG1 AGK AGMAT AGPAT3 AGPS AGR2 AGRN AGT AGTRAP AGXT AHCY AHCYL1 AHNAK AHSA1 AHSG AIFM1 AIMP1 AIMP2 AIP AK1 AK2 AK3 AK4 AKR1A1 AKR1C3 AKR7A2 ALB ALDH18A1 ALDH1B1 ALDH2 ALDH3A2 ALDH4A1 ALDH5A1 ALDH6A1 ALDH7A1 ALDH8A1 ALDH9A1 ALDOA ALDOB ALG5 ALOX5 ALOX5AP AMACR AMBP AMER3 ANGPTL6 ANK3 ANKFY1 ANKRD22 ANP32A ANXA1 ANXA11 ANXA2 ANXA3 ANXA4 ANXA5 ANXA6 ANXA7 AOC3 AOX1 AP1G1 AP1M1 AP2A2 AP2B1 AP2M1 AP3B1 AP3D1 AP3M1 AP3S1 APCS APEH APEX1 API5 APMAP APOA1 APOA2 APOA4 APOB APOD APOE APOH APOO APPL1 APRT ARAF ARAP1 ARCN1 ARF1 ARF6 ARFGAP2 ARFGEF2 ARFIP1 ARG1 ARHGAP1 ARHGAP17 ARHGAP18 ARHGAP4 ARHGDIA ARHGDIB ARHGEF1 ARHGEF10L ARL1 ARL2 ARL3 ARL6IP5 ARL8B ARMC10 ARMC5 ARMCX3 ARPC1B ARPC2 ARPC3 ARPC4-TTLL3 ARPC5 ARRB1 ARRB2 ARRDC1 ASAH1 ASMTL ASPH ASPN ASS1 ATAD3A ATG3 ATIC ATL3 ATP13A1 ATP1A1 ATP1B1 ATP1B3 ATP2A2 ATP5F1A ATP5F1B ATP5F1C ATP5F1D ATP5ME ATP5MF ATP5MG ATP5PB ATP5PD ATP5PO ATP6V0D1 ATP6V1A ATP6V1B2 ATP6V1C1 ATP6V1G1 ATP6V1H ATXN2L AZU1 B2M BAG6 BAIAP2L1 BAX BCAP31 BCCIP BCKDHA BCKDK BCLAF1 BDH1 BDH2 BGN BHMT BLVRB BOLA2 BOP1 BPI BROX BSN BST2 BUB3 BZW1 C19orf33 C1QA C1QB C1QBP C1QC C1QTNF5 C1S C2CD5 C3 C4A C4BPA C5 C6 C7 C8A C8B C8G C8orf33 C8orf82 C9 CAB39 CACYBP CAD CALD1 CALR CAMK2D CAMSAP3 CAND1 CANX CAP1 CAPG CAPN1 CAPN2 CAPNS1 CAPNS2 CAPZA1 CAPZA2 CAPZB CARHSP1 CARM1 CARS1 CARS2 CASK CAST CAT CAV1 CAVIN1 CBFB CBR1 CBR4 CBX3 CBX5 CC2D1A CCAR1 CCAR2 CCDC6 CCDC80 CCNK CCNL1 CCT2 CCT3 CCT4 CCT5 CCT6A CCT7 CCT8 CD14 CD276 CD2AP CD47 CD59 CD5L CD63 CD81 CD9 CDC37 CDC42 CDC42BPB CDC5L CDC73 CDH1 CDH17 CDK5 CDK5RAP3 CDS2 CEACAM5 CENPV CEP350 CERS2 CERS6 CES1 CES2 CFH CFI CFL1 CGN CHCHD2 CHD4 CHD7 CHDH CHERP CHMP4B CHMP5 CHORDC1 CHRAC1 CHTF8 CISD2 CKAP4 CKAP5 CKB CKMT1A CLDN3 CLIC1 CLIC4 CLIC5 CLPB CLPP CLPX CLTC CLU CLYBL CMAS CMBL CMPK1 CMTR1 CNDP2 CNN1 CNN3 CNOT1 CNOT12 CNP COASY COG3 COL10A1 COL12A1 COL13A1 COL14A1 COL15A1 COL16A1 COL18A1 COL19A1 COL1A1 COL1A2 COL21A1 COL22A1 COL24A1 COL27A1 COL28A1 COL3A1 COL4A1 COL4A2 COL4A4 COL4A6 COL5A1 COL5A2 COL6A1 COL6A2 COL6A3 COL6A6 COL7A1 COL8A1 COL8A2 COL9A1 COL9A2 COL9A3 COLGALT1 COLQ COMP COMT COPA COPB1 COPB2 COPG1 COPS3 COPS4 COPZ1 COQ8A CORO1A CORO1B CORO1C CORO7 COTL1 COX4I1 COX5A COX5B COX6B1 COX6C COX7A2 COX7C COXFA4 COXFA4L3 CP CPB2 CPNE1 CPNE3 CPOX CPPED1 CPS1 CPSF1 CPSF3 CPSF6 CPSF7 CPT1A CPT2 CRAT CRIP2 CRKL CRNKL1 CRYL1 CRYZ CS CSDE1 CSE1L CSK CSNK1A1 CSNK2B CSRP1 CSTB CSTF2 CSTF3 CTBP2 CTHRC1 CTNNA1 CTNND1 CTPS2 CTSB CTSC CTSD CTSF CTSG CTSH CTSS CTSZ CTTN CUL3 CUL4B CXCL12 CYB5A CYB5B CYB5R3 CYBB CYC1 CYCS CYFIP1 CYP27A1 CYP2E1 CYP2S1 CYP4F2 CYRIB DAB2 DAD1 DAP3 DARS1 DARS2 DBNL DCAF1 DCN DCPS DCTN1 DCTN5 DCXR DDAH1 DDAH2 DDB1 DDOST DDRGK1 DDX1 DDX17 DDX18 DDX19A DDX21 DDX23 DDX27 DDX39B DDX42 DDX46 DDX47 DDX6 DECR1 DECR2 DEFA3 DEFA5 DEK DENND4C DENR DERL1 DGAT1 DGLUCY DHCR7 DHRS4 DHRS7 DHRS7B DHX15 DHX30 DHX34 DHX38 DHX9 DIAPH1 DIAPH2 DIP2B DIS3 DKC1 DLAT DLD DLST DMAC2L DNAAF5 DNAH17 DNAH3 DNAJA1 DNAJA2 DNAJA3 DNAJB1 DNAJB9 DNAJC11 DNAJC13 DNAJC19 DNAJC3 DNASE1L3 DNM1L DNM2 DNPH1 DOCK7 DPEP1 DPT DPYSL2 DRG1 DRG2 DSC2 DSG2 DSP DSTN DTX3L DTYMK DUSP23 DUSP3 DYNC1H1 DYNC1LI1 DYNLL1 DYNLRB1 EBP ECH1 ECHDC1 ECHDC3 ECHS1 ECI1 ECM1 ECPAS EDC4 EDF1 EEA1 EEF1A1 EEF1B2 EEF1D EEF1E1 EEF1G EEF2 EFEMP1 EFEMP2 EFHD2 EHD1 EHD4 EHHADH EIF1AX EIF2A EIF2AK2 EIF2B3 EIF2B4 EIF2B5 EIF2S1 EIF2S2 EIF2S3 EIF3A EIF3B EIF3CL EIF3D EIF3E EIF3F EIF3I EIF3K EIF3L EIF3M EIF4A1 EIF4G1 EIF4G2 EIF4H EIF5 EIF5A EIF5B EIF6 ELANE ELAVL1 ELMO1 ELN ELOB ELOVL1 ELP1 EMD EMILIN1 EMILIN2 EML2 EML4 ENO1 ENOPH1 EPB41L1 EPB41L2 EPCAM EPHX1 EPHX2 EPRS1 EPS8 EPS8L2 EPS8L3 ERH ERLIN2 ERMP1 ERO1A ERP29 ERP44 ESD ESRP1 ESRP2 ESYT1 ETF1 ETFA ETFB ETFDH ETHE1 EVL EWSR1 EXOC2 EXOC4 EXOSC4 EZR F12 F13A1 F2 F9 FABP1 FABP4 FABP5 FAF2 FAHD1 FAHD2A FAM120A FAP FARP1 FARSA FARSB FASN FASTKD2 FASTKD4 FAU FBL FBLIM1 FBLN1 FBLN2 FBLN5 FBN1 FBP1 FDXR FEN1 FERMT1 FERMT3 FGA FGB FGG FGL2 FH FHL1 FHL2 FHL3 FIP1L1 FIS1 FKBP10 FKBP1A FKBP3 FKBP4 FKBP8 FLAD1 FLII FLNA FMOD FN1 FN3K FNDC1 FRG1 FTCD FTH1 FUBP1 FUBP3 FUS FUT5 FXR1 G3BP1 G6PD GAK GALE GALK1 GANAB GAPDH GAR1 GART GATD3 GATM GBF1 GC GCA GCDH GCLC GCN1 GDF15 GDI2 GDPD3 GEMIN5 GET3 GFM1 GFPT1 GFUS GGH GIGYF2 GIPC1 GK GLB1 GLO1 GLOD4 GLRX GLRX3 GLRX5 GLS GLUD1 GLYAT GLYR1 GMDS GMFG GMPPA GMPS GNAI2 GNAQ GNB2 GNG12 GNL1 GNL3 GOLGA2 GOLGB1 GOLPH3L GORASP2 GOT2 GPA33 GPC4 GPD1L GPD2 GPHN GPHRA GPI GPNMB GPRC5A GPS1 GPX1 GPX2 GPX3 GPX4 GREM1 GRHPR GRIPAP1 GRPEL1 GSK3A GSN GSPT1 GSR GSTK1 GSTO1 GSTP1 GTF2F1 GTF2I GTF3C4 GTPBP1 GTPBP10 GTPBP4 GYG1 GYS1 H1-0 H1-2 H2AC11 H2BC15 H3-3A H4C1 HACD3 HADH HADHA HADHB HAO1 HARS2 HAT1 HBA1 HBB HCFC1 HCLS1 HDAC1 HDGF HDGFL2 HDHD3 HDHD5 HDLBP HEATR1 HEBP1 HEXB HGH1 HGS HIBADH HIBCH HIGD2A HINT1 HINT2 HIVEP3 HK1 HK3 HKDC1 HLA-C HLA-DQB1 HLA-DRA HM13 HMCN1 HMGA1 HMGB1 HMGCL HMGCS2 HMGN2 HNMT HNRNPA0 HNRNPA2B1 HNRNPA3 HNRNPC HNRNPDL HNRNPH1 HNRNPH3 HNRNPK HNRNPL HNRNPLL HNRNPM HNRNPU HNRNPUL1 HNRNPUL2 HP HP1BP3 HPD HPRT1 HPX HRG HS1BP3 HSD11B2 HSD17B10 HSD17B11 HSD17B12 HSD17B13 HSD17B4 HSD17B8 HSDL2 HSP90AB1 HSPA14 HSPA1A HSPA9 HSPB1 HSPD1 HSPE1-MOB4 HSPG2 HSPH1 HTATIP2 HTRA1 HTRA3 HUWE1 HYOU1 IARS1 IARS2 IBA57 IDE IDH2 IDH3A IDH3B IDH3G IER3IP1 IFI35 IFITM2 IGF2BP2 IGFALS IGFBP7 IGLL5 IKBKB IL16 IL4I1 ILF2 ILF3 ILK ILKAP IMMT IMPDH2 INF2 INHBE INPP5D IPO4 IPO5 IPO7 IPO9 IQGAP1 IRF3 ISG15 ITCH ITGA1 ITGA6 ITGB1 ITGB2 ITGB4 ITIH1 ITIH2 ITIH4 ITPA IVD IWS1 JAGN1 JCHAIN JUP KANK2 KARS1 KCTD14 KDM3B KHDRBS1 KHSRP KIF13B KIF23 KIF5B KLC4 KLKB1 KMT2C KNG1 KPNA2 KPNA4 KPNB1 KRT10 KRT18 KRT23 KRT8 KRT80 KRT9 KTN1 KYAT3 LAMA2 LAMA3 LAMA4 LAMA5 LAMB1 LAMB2 LAMB3 LAMC1 LAMC2 LAMP1 LANCL1 LAP3 LARS1 LARS2 LASP1 LBP LBR LCN2 LCP1 LDHA LEFTY1 LETM1 LFNG LGALS1 LGALS3 LGALS3BP LGALS4 LGALS9 LGMN LHFPL2 LIMS1 LLGL2 LMAN1 LMCD1 LMNA LMNB1 LMNB2 LMO7 LONP1 LONP2 LOX LOXL1 LPCAT2 LPCAT3 LPGAT1 LPP LRBA LRPPRC LRRC47 LRRC59 LSM12 LSM2 LSS LTA4H LTBP1 LTBP2 LTBP4 LTF LUC7L3 LUM LXN LYN LYPD8 LYPLA1 LYPLA2 LYPLAL1 LYZ MACF1 MACROD1 MACROH2A1 MAGED2 MAGI2 MAGOHB MAGT1 MAL2 MAOA MAP1S MAP2K2 MAP2K3 MAP3K20 MAP4 MAPK13 MAPK14 MAPK3 MAPRE1 MAPRE2 MARS2 MAST4 MAT1A MATR3 MAVS MBNL1 MBOAT7 MCAT MCCC1 MCCC2 MCM3 MCTS1 MDH1 MDH2 MDN1 ME2 MED23 MESD MET METAP2 METRNL METTL18 MFAP2 MFAP4 MFAP5 MFGE8 MFN2 MGST1 MGST2 MGST3 MICOS13 MIEN1 MINK1 MIPEP MKKS MLEC MLYCD MMAB MMP12 MMP9 MMUT MNDA MOB1A MOGS MON2 MPC2 MPDU1 MPLKIP MPO MPP1 MPRIP MPST MRE11 MRI1 MRPL1 MRPL11 MRPL12 MRPL13 MRPL16 MRPL19 MRPL2 MRPL21 MRPL22 MRPL23 MRPL24 MRPL28 MRPL37 MRPL38 MRPL39 MRPL4 MRPL44 MRPL45 MRPL48 MRPS27 MRPS31 MRPS7 MSH6 MT-CO2 MT-ND1 MT-ND4 MT-ND5 MTA1 MTA2 MTAP MTARC2 MTCH1 MTCH2 MTDH MTHFD1 MTHFD1L MTIF2 MTOR MTPAP MTPN MTX2 MUC13 MUC16 MVP MX1 MXRA5 MYADM MYBBP1A MYD88 MYH9 MYL12A MYLK MYLK3 MYO15B MYO18A MYO1B MYO1C MYO1D MYO1E MYO5B MYO6 MYO7B MYOF NAA15 NAA50 NACA NADK2 NAF1 NAGK NAMPT NANS NAP1L1 NAPA NAPRT NARS1 NARS2 NASP NAT10 NAXD NBEAL2 NCBP1 NCEH1 NCF2 NCF4 NCKAP1 NDRG1 NDRG2 NDUFA10 NDUFA11 NDUFA12 NDUFA13 NDUFA3 NDUFA9 NDUFAB1 NDUFAF4 NDUFAF7 NDUFB10 NDUFB4 NDUFB9 NDUFS1 NDUFS2 NDUFS3 NDUFS7 NDUFV1 NDUFV2 NECAP2 NEDD4 NEK9 NFKB1 NFKB2 NFS1 NGDN NGLY1 NHERF1 NHP2 NIBAN2 NID1 NID2 NIPSNAP1 NIPSNAP2 NIT1 NIT2 NLN NME1-NME2 NME3 NMT1 NNT NOC2L NOLC1 NOMO2 NONO NOP2 NOP56 NOP58 NPEPL1 NPEPPS NPLOC4 NPM1 NPM3 NQO1 NRAS NSDHL NSF NSFL1C NSUN2 NT5E NTMT1 NTPCR NUBP2 NUCLEOLIN NUDCD1 NUDCD2 NUDT19 NUDT21 NUDT5 NUMA1 NUP107 NUP133 NUP155 NUP160 NUP188 NUP205 NUP210 NUP43 NUP62 NUP85 NUP88 NUP93 NUP98 NYNRIN OAS2 OAS3 OAT OGDH OGN OLA1 OLFM4 OPA1 OPLAH OSBP OSBPL11 OSBPL8 OSGEP OSTF1 OTUB1 OXSR1 P4HB PA2G4 PABPC1 PABPN1 PACSIN2 PAFAH1B1 PAFAH1B3 PAH PAICS PAK2 PALLD PAPOLA PAPSS1 PAPSS2 PARK7 PARN PARP1 PARP12 PARP4 PARP9 PARS2 PARVA PC PCBP1 PCBP4 PCCA PCCB PCK2 PCLO PCMT1 PCNA PCSK9 PCYOX1 PCYT1A PCYT2 PDAP1 PDCD11 PDCD5 PDCD6 PDCD6IP PDE12 PDE6H PDHA1 PDHB PDHX PDIA3 PDIA4 PDIA5 PDIA6 PDK3 PDLIM1 PDLIM2 PDLIM5 PDLIM7 PDP1 PDPR PDS5A PDS5B PDXDC1 PDXK PDZD2 PEBP1 PELP1 PEPD PEX11B PEX11G PFDN5 PFKP PFN1 PGAM1 PGD PGK1 PGLS PGLYRP2 PGM3 PGRMC1 PHB1 PHB2 PHF6 PHGDH PICALM PIGU PIP4K2A PITPNB PITRM1 PKM PKN2 PKP2 PKP3 PLAA PLBD1 PLCB2 PLCB3 PLD3 PLEC PLEKHG2 PLG PLIN2 PLIN3 PLOD1 PLOD3 PLPBP PLPP2 PLRG1 PML PMM2 PMPCA PMPCB PNPLA4 PNPT1 POF1B POLDIP2 POLR2B POLR2E POLR2H PON1 POR POSTN PPA1 PPIA PPIB PPIF PPIL1 PPIL3 PPIL4 PPME1 PPOX PPP1CB PPP1R10 PPP1R13L PPP1R7 PPP2CA PPP2R1A PPP2R2A PPP2R5D PPP2R5E PPP3CA PPT1 PRDX1 PRDX3 PRDX4 PRDX5 PRDX6 PREB PRELP PREP PRG2 PRG3 PRKAA1 PRKACA PRKAG1 PRKAR2A PRKCD PRKCSH PRKDC PRKRA PRMT1 PRMT5 PRPF19 PRPF4 PRPF40A PRPF6 PRPF8 PRPS2 PRRC2A PRXL2A PSAP PSAT1 PSMA1 PSMA3 PSMA4 PSMA5 PSMA6 PSMA7 PSMB1 PSMB2 PSMB3 PSMB8 PSMC2 PSMC3 PSMC4 PSMC6 PSMD1 PSMD10 PSMD11 PSMD12 PSMD13 PSMD2 PSMD3 PSMD4 PSMD5 PSMD6 PSMD8 PSME1 PSME2 PSMF1 PSPC1 PTBP1 PTBP3 PTCD3 PTGES2 PTGES3 PTGIS PTGR1 PTK2 PTMA PTPA PTPMT1 PTPN1 PTPN23 PTPN6 PTRH2 PUF60 PURA PURB PUS1 PWP2 PXDN PXMP2 PXN PYCARD PYCR1 PYCR2 PYCR3 PYGB QDPR QSOX1 QTRT1 RAB11B RAB18 RAB1A RAB21 RAB25 RAB2A RAB32 RAB3GAP2 RAB5B RAB7A RACK1 RAD23B RAD50 RAE1 RAI14 RALA RALGAPA2 RALY RAN RANBP1 RANBP2 RANBP3 RANGAP1 RAP1B RAP1GDS1 RAP2C RAPGEF6 RAPH1 RARS1 RARS2 RASA1 RASA2 RAVER1 RBBP4 RBM12 RBM14 RBM25 RBM28 RBM39 RBM47 RBM8A RBMX RBP1 RCC1 RCC1L RCC2 RECQL REEP6 RELA RETSAT RFT1 RGS3 RHOA RIGI RING1 RMDN3 RNASE3 RNASET2 RNF114 RNF213 RNH1 RNPEP RO60 RP2 RPA1 RPE RPIA RPL10 RPL10A RPL11 RPL12 RPL13 RPL13A RPL14 RPL15 RPL18 RPL18A RPL19 RPL21 RPL22 RPL23 RPL23A RPL24 RPL26 RPL27 RPL27A RPL28 RPL3 RPL30 RPL31 RPL32 RPL34 RPL35 RPL35A RPL36 RPL36A RPL37A RPL4 RPL5 RPL6 RPL7 RPL7A RPL8 RPL9 RPLP0 RPLP1 RPLP2 RPN1 RPN2 RPP30 RPRD1B RPS10 RPS11 RPS12 RPS13 RPS14 RPS15A RPS16 RPS17 RPS18 RPS19 RPS2 RPS20 RPS21 RPS23 RPS24 RPS25 RPS26 RPS27A RPS27L RPS28 RPS3 RPS3A RPS4X RPS5 RPS6 RPS6KA3 RPS7 RPS8 RPS9 RPSA RRAGD RRBP1 RRP1 RRP12 RRP9 RRS1 RSL1D1 RSU1 RTCA RTCB RTF1 RTN4 RTRAF RUSF1 RUVBL1 RUVBL2 S100A10 S100A11 S100A4 S100A6 S100A8 S100A9 S100P SACK1H SACM1L SAE1 SAFB SAMHD1 SAMM50 SAP18 SAR1A SARS2 SBDS SCAF8 SCAMP2 SCCPDH SCFD1 SCLY SCP2 SCRIB SCYL1 SDCBP SDCBP2 SDHA SDHB SEC11A SEC13 SEC16A SEC22B SEC23A SEC23IP SEC24B SEC24C SEC24D SEC31A SEC61A1 SEC61B SEC61G SEH1L SELENBP1 SEMA3B SEPHS1 SEPTIN11 SEPTIN5 SEPTIN9 SERPINA1 SERPINA3 SERPINA4 SERPINB1 SERPINB5 SERPINB6 SERPINC1 SERPIND1 SERPINE2 SERPINF1 SERPINF2 SERPING1 SERPINH1 SET SF1 SF3A1 SF3A3 SF3B1 SF3B2 SF3B3 SF3B6 SFPQ SFTPD SFXN1 SGPP1 SH3GL1 SH3GLB1 SH3KBP1 SH3PXD2A SH3PXD2B SHMT2 SHPK SIAE SIGMAR1 SKIC2 SKIC3 SKIC8 SLC12A2 SLC16A3 SLC25A1 SLC25A11 SLC25A13 SLC25A15 SLC25A20 SLC25A24 SLC25A3 SLC25A32 SLC25A42 SLC25A5 SLC27A1 SLC27A2 SLC27A4 SLC27A5 SLC2A2 SLC35B2 SLC3A2 SLC67A1 SLIRP SLK SLTM SMAD3 SMARCA2 SMARCA5 SMARCC1 SMARCD2 SMC1A SMS SMU1 SND1 SNRNP200 SNRNP70 SNRPA SNRPB SNRPD1 SNRPD2 SNRPD3 SNRPE SNRPF SNTB1 SNU13 SNX1 SNX12 SNX18 SNX27 SNX5 SNX6 SNX9 SOD2 SON SORBS1 SORBS2 SORBS3 SORD SP100 SPAG7 SPG7 SPR SPTAN1 SPTBN1 SQOR SQSTM1 SRC SREK1 SRI SRM SRP54 SRP68 SRP72 SRP9 SRPRA SRPRB SRPX2 SRRM1 SRRM2 SRRT SRSF1 SRSF10 SRSF11 SRSF2 SRSF3 SRSF6 SRSF9 SSB SSBP1 SSR3 SSR4 SSRP1 ST13 ST14 STAG2 STARD10 STARD9 STAT1 STAT2 STAT3 STAT5B STAT6 STAU1 STIM1 STING1 STIP1 STK24 STK38 STK38L STK4 STOM STOML2 STRAP STT3A STT3B STXBP2 STXBP3 SUB1 SUCLA2 SUCLG1 SUCLG2 SUGT1 SULF1 SULT1A3 SUN1 SUN2 SUPT16H SUPT5H SYF2 SYK SYMPK SYNCRIP SYNGR2 SYNPO SYPL1 TAB3 TACC2 TAGLN TAGLN2 TALDO1 TAMM41 TAP1 TAP2 TAPBP TARDBP TARS1 TARS2 TAX1BP3 TBC1D15 TBC1D4 TBC1D9B TBCD TBK1 TBL2 TBL3 TCERG1 TCOF1 TCP1 TDP2 TECR TES TEX10 TF TFG TGFB1 TGFB1I1 TGFB2 TGFBI TGM2 THBS2 THEM6 THOC2 THOC6 THOP1 THRAP3 THSD4 THY1 TIA1 TICAM2 TIGAR TIMM13 TIMM44 TIMP1 TIMP3 TINAGL1 TJP1 TJP2 TKFC TKT TLN1 TM9SF2 TM9SF3 TM9SF4 TMCO1 TMED10 TMEM126A TMEM147 TMEM14C TMEM205 TMEM256 TMEM33 TMEM43 TMLHE TMOD3 TMPO TMT1A TNC TNPO1 TNS1 TNS3 TNXB TOLLIP TOMM22 TOMM34 TOMM40 TOMM6 TOMM70 TOP1 TOP2B TOR1AIP1 TPD52L2 TPI1 TPM3 TPP1 TPP2 TPPP3 TPR TPRKB TPT1 TRA2A TRA2B TRIM2 TRIM25 TRIM28 TRIM56 TRIP12 TRIP6 TRMT10C TSC2 TSFM TSG101 TSLIG3B TSPAN1 TSPAN8 TSPO TST TTLL12 TTN TTR TUBA1B TUBB4B TUBGCP2 TUFM TXN TXNDC17 TXNDC5 TXNL1 TYMP U2AF1 U2AF2 UACA UBA1 UBA2 UBA3 UBA5 UBA6 UBAC2 UBAP2L UBE2I UBE2L3 UBE2M UBE2N UBE2V1 UBE3C UBR4 UBXN1 UBXN7 UCHL3 UCHL5 UFD1 UFL1 UFM1 UGDH UGGT1 UGP2 UMPS UNC45A UPF1 UQCC2 UQCR10 UQCRB UQCRC1 UQCRC2 UQCRFS1 UQCRQ URB1 URB2 USH1C USO1 USP10 USP14 USP24 USP39 USP47 USP5 USP7 USP9X UTRN VAC14 VARS1 VASP VAT1 VAV1 VAV2 VCAN VCL VCP VCPIP1 VDAC1 VDAC2 VIL1 VILL VKORC1 VPS13A VPS13C VPS16 VPS18 VPS26A VPS28 VPS29 VPS33B VPS35 VPS4B VTA1 VTN VWA1 VWA8 VWF WARS1 WASHC5 WDR1 WDR12 WDR13 WDR33 WDR36 WDR4 WDR5 WDR82 WIPI2 WNK2 XPNPEP1 XPO1 XPO7 XRCC5 XRCC6 XRN1 XRN2 YAP1 YARS1 YARS2 YBX1 YKT6 YTHDF3 YWHAB ZAP70 ZC3HAV1 ZDBF2 ZFPM1 ZMIZ2 ZMPSTE24 ZNF326 ZNF469 ZNF525 ZPR1 ZW10 ZYX
Column: can-22-1532_table_s1_suppst1.xlsx-C_Complete_MS_Data_Set-CRC-Unnamed_3; can-22-1532_table_s1_suppst1.xlsx-C_Complete_MS_Data_Set-CRC-Unnamed_20
Caption: Supplementary Table S1  Click here for additional data file

Genes (190): A2M ADAMTSL4 AEBP1 AGRN AGT AMBP ANGPTL6 ANXA1 ANXA11 ANXA2 ANXA3 ANXA4 ANXA5 ANXA6 ANXA7 ASPN BGN C1QA C1QB C1QC C1QTNF5 COL10A1 COL12A1 COL13A1 COL14A1 COL15A1 COL16A1 COL18A1 COL19A1 COL1A1 COL1A2 COL21A1 COL22A1 COL24A1 COL27A1 COL28A1 COL3A1 COL4A1 COL4A2 COL4A4 COL4A6 COL5A1 COL5A2 COL6A1 COL6A2 COL6A3 COL6A6 COL7A1 COL8A1 COL8A2 COL9A1 COL9A2 COL9A3 COLQ COMP CSTB CTHRC1 CTSB CTSC CTSD CTSF CTSG CTSH CTSS CTSZ CXCL12 DCN DPT ECM1 EFEMP1 EFEMP2 ELANE ELN EMILIN1 EMILIN2 F12 F13A1 F2 F9 FBLN1 FBLN2 FBLN5 FBN1 FGA FGB FGG FGL2 FMOD FN1 FNDC1 GDF15 GPC4 GREM1 HCFC1 HMCN1 HPX HRG HSPG2 HTRA1 HTRA3 IGFALS IGFBP7 IL16 INHBE ITIH1 ITIH2 ITIH4 KNG1 LAMA2 LAMA3 LAMA4 LAMA5 LAMB1 LAMB2 LAMB3 LAMC1 LAMC2 LEFTY1 LGALS1 LGALS3 LGALS4 LGALS9 LMAN1 LOX LOXL1 LTBP1 LTBP2 LTBP4 LUM MFAP2 MFAP4 MFAP5 MFGE8 MMP12 MMP9 MUC13 MUC16 MXRA5 NGLY1 NID1 NID2 OGN PLG PLOD1 PLOD3 POSTN PRELP PRG2 PRG3 PXDN S100A10 S100A11 S100A4 S100A6 S100A8 S100A9 S100P SEMA3B SERPINA1 SERPINA3 SERPINA4 SERPINB1 SERPINB5 SERPINB6 SERPINC1 SERPIND1 SERPINE2 SERPINF1 SERPINF2 SERPING1 SERPINH1 SFTPD SRPX2 ST14 SULF1 TGFB1 TGFB2 TGFBI TGM2 THBS2 THSD4 TIMP1 TIMP3 TINAGL1 TNC TNXB VCAN VTN VWA1 VWF
Column: can-22-1532_table_s1_suppst1.xlsx-D_Matrisome-CRC-Unnamed_3; can-22-1532_table_s1_suppst1.xlsx-D_Matrisome-CRC-Unnamed_20
Caption: Supplementary Table S1  Click here for additional data file

Genes (67): A2M AMBP ANXA1 ANXA2 BGN C1QB COL12A1 COL14A1 COL16A1 COL18A1 COL1A1 COL1A2 COL3A1 COL4A1 COL4A2 COL5A1 COL5A2 COL6A1 COL6A2 COL6A3 COL7A1 COL8A1 CTSD CTSG DCN DPT EFEMP1 ELN EMILIN1 EMILIN2 FBLN1 FBLN2 FBN1 FGA FGB FGG FN1 HCFC1 HSPG2 ITIH2 ITIH4 LAMA4 LAMA5 LAMB1 LAMB2 LAMC1 LGALS1 LTBP1 LTBP4 LUM MFAP4 NID1 OGN PLG POSTN PRELP S100A8 SERPINA1 SERPINH1 TGFBI TGM2 TINAGL1 TNC TNXB VTN VWA1 VWF
Column: can-22-1532_table_s1_suppst1.xlsx-E_Metastasis-signature-Unnamed_3; can-22-1532_table_s2_suppst2.xlsx-Table_S2-CRC_Liv1; can-22-1532_table_s2_suppst2.xlsx-Table_S2-CRC_Liv2; can-22-1532_table_s2_suppst2.xlsx-Table_S2-TNBC_Lv1; can-22-1532_table_s2_suppst2.xlsx-Table_S2-TNBC_Lv2; and 2 more
Caption: Supplementary Table S1  Click here for additional data file

Genes (9): EMILIN1 FGA FGB FGG FN1 HSPG2 POSTN TGFBI TNC
Column: can-22-1532_table_s2_suppst2.xlsx-Table_S2-Unnamed_14
Caption: Supplementary Table S2  Click here for additional data file

Paper: PMC10267678
